Paper: PMC6653303
Gene lists read by software from the paper's tables and supplementary files (Rummagene). Names were converted to human gene symbols, whatever the organism studied; row order is not kept.

Column: JCMM-23-5751-s001.docx-0-Area_Under_the_Curve
Caption: the genes, while ATAD2 and COL10A1 showed higher AUCs (0.692 and 0.691 respectively) (Figure **S1**)  Click here for additional data file
Genes (18): PDLIM2, COL10A1, ABLIM1, ZNF185, DUSP5, MGLL, VCAN, THBS2, MMP2, BLNK, MFAP2, KIF14, SLC39A14, COL1A2, COL11A1, ATAD2, COL5A2, POSTN

Column: JCMM-23-5751-s003.csv--Symbols
Caption: normal tissues (Figure 1B,C). The details of the 222 DEGs were provided in Table **S1**  Click here for additional data file
Genes (219): SERPINB2, ATAD2, KIF4A, FLG, HOPX, EHD3, HMGA2, LPCAT1, PPL, LYPD3, CEACAM5, ALOX12, EVPL, ANXA3, COL4A2, CRNN, TGM3, DDAH1, BLNK, GPX3, CRISP3, APOBEC3B, PALMD, GLTP, COL11A1, SASH1, ELOVL6, ANXA9, FCER1A, S100A14, CRYAB, KRT4, EREG, SNAI2, DHRS1, CXCR2, TMOD3, MPZL2, KLK11, ABLIM1, PITX1, CH25H, ADIRF, IL18, GPD1L, RORA, KRT24, IVL, CWH43, MARCKSL1, MMP12, PTK6, THBS2, GABRP, CST1, ECT2, ANO1, KAT2B, ID4, RFC4, DUSP5, NELL2, EMP1, HPSE, SLC24A3, COL4A1, BBOX1, NTS, MAL, ENDOU, TP53I3, MGLL, MAGEA6, COL1A2, ZNF750, FNDC3B, FMO2, CLIC3, RAB25, TCN1, AREG, PDLIM2, ZNF365, SULT2B1, CITED2, NUCB2, MXD1, PTHLH, ZDHHC13, RHCG, C1orf116, MEST, CES2, SPP1, MCM2, GDPD3, ODC1, STN1, SLPI, PFN2, CRIP2, CYP4B1, KCNS3, MMP2, SAMD9, CLCA4, MMP13, MAGEA3, PPP1R3C, TMPRSS11E, RAD51AP1, SCNN1B, SNX10, RRAGD, KLK12, DSC2, CEACAM7, ELOVL4, RAB11FIP1, PLAC8, KIF23, POSTN, FOS, MMP10, HEY1, TGM1, IL1RN, KIF14, MALL, TGFBI, EPS8L1, FUT6, TTC9, SPRR1A, SLC39A14, SPRR3, AQP3, PI3, COL5A2, CNN3, EPCAM, DSG1, EPHX3, CYP2J2, SCEL, SMAGP, DPYD, KRT13, ZNF185, COL10A1, CRCT1, ADH7, SERPINB13, PTN, CXCL8, PSCA, CEACAM6, MAB21L4, EPS8L2, LUM, SERPINB1, DNASE1L3, CPEB3, EPB41L3, TRIP10, LCN2, UCHL1, CYP2C18, TMPRSS11D, ECM1, BEX4, DLGAP5, UPK1A, GALNT12, CEACAM1, CEP55, CCNG2, IFI44L, UBL3, KRT17, COBL, VCAN, GYS2, VAV3, SPINK5, CST6, S100P, ERO1A, PRSS3, ACP3, CYP3A5, S100A9, MFHAS1, CAMK2N1, NMU, SLC16A6, SERPINB3, CRABP2, SLC16A7, ENAH, IGF2BP2, ACKR3, EHF, SERPINB4, CDA, KLK13, RANBP9, MFAP2, S100A12, HSPB8, LY6D, MMP1, ABLIM3, ZIC1, SLURP1, FUT3, HPGD, CD24, ISG15
